Paper: PMC9549104
Source: Rummagene, which extracts columns of genes from supplementary tables. Genes are given as human symbols even where the study used another organism, and not in the table's order.

Column: Table_1.DOCX-0-Treatments_1; Table_1.DOCX-0-Treatments_2
Caption: 2 and Figure 2A, and the percentage of the yield increase over control in **Supplementary Table S1**  Click here for additional data file
Genes (8): SP1, ARHGEF3, VANGL2, SP2, SP3, MMP11, SDCBP, VANGL1
